Paper: PMC7326616
Gene lists read by software from the paper's tables and supplementary files (Rummagene). Names were converted to human gene symbols, whatever the organism studied; row order is not kept.

Column: CTI2-9-e1145.nxml--Official_symbol
Caption: from ten paired tissue (fresh and paraffin‐embedded) and cell‐free DNA (cfDNA; Figure 5a; Table **2**)  Detection of DNA repair gene mutations in fresh tissues, cell‐free DNAs (cfDNAs) and paraffin‐embedded samples from nine patients by next‐generation sequencingNDPALB2FANCAKNTC1RAD50POLETOPBP1PRKDCSHPRHCDK12MSH2MSH3FANCMPOLD1NO sampleERCC2
Genes (18): BLM, CDK12, ERCC2, EXO1, FANCA, FANCM, KNTC1, MDC1, MLH3, MSH2, MSH3, PALB2, POLD1, POLE, PRKDC, RAD50, SHPRH, TOPBP1

Column: CTI2-9-e1145.nxml--Gene
Genes (15): CDK12, ERCC2, FANCA, FANCM, KNTC1, MSH2, MSH3, NDP, PALB2, POLD1, POLE, PRKDC, RAD50, SHPRH, TOPBP1
